Paper: PMC6195593
Source: Rummagene, which extracts columns of genes from supplementary tables. Genes are given as human symbols even where the study used another organism, and not in the table's order.

Column: 41419_2018_1080_MOESM3_ESM.xls-Table_S4-Gene
Caption: We analyzed miRNAs differentially expressed at both day 0 (Fig. 5a, Supplementary Table **1**)  Supplementary Tables
Genes (41): AKT1, AKT3, BRAF, C1QTNF1, CAB39, DDIT4, EIF4E, EIF4ENIF1, IGF1, IGF1R, IKBKB, IRS1, MAPK1, MAPK1IP1L, MAPK3, PIK3CA, PIK3CD, PRKAA1, PRKCG, PTEN, RICTOR, RPS6KA2, RPS6KA3, RPS6KA6, RPS6KB1, RRAGC, RRAGD, STK11, STK11IP, TNF, TNFAIP2, TNFAIP8, TNFRSF10A, TNFRSF10D, TNFRSF9, TNFSF13, TNFSF9, TSC1, ULK1, ULK2, VEGFA

Column: 41419_2018_1080_MOESM3_ESM.xls-Table_S5-Gene
Caption: We analyzed miRNAs differentially expressed at both day 0 (Fig. 5a, Supplementary Table **1**)  Supplementary Tables
Genes (15): ABL1, BNIP2, CDC42, CDH2, CDH4, CTNNA1, CTNNB1, MAP2K6, MAPK14, MEF2A, MYF5, SPAG9, TCF12, TCF3, TCF4

Column: 41419_2018_1080_MOESM3_ESM.xls-Table_S6-AMPLIFIED_REGION_GENE
Caption: We analyzed miRNAs differentially expressed at both day 0 (Fig. 5a, Supplementary Table **1**)  Supplementary Tables
Genes (15): DDIT3, DR1, EDEM1, GUSB, IRF7, MEF2A, MYOD1, OAS1, OAS2, OAS3, PTGES, STAT1, TBP, TLR3, TNFRSF25
